Paper: PMC11617595
Source: Rummagene, which extracts columns of genes from supplementary tables. Genes are given as human symbols even where the study used another organism, and not in the table's order.

Column: MCO2-5-e70014.nxml-TABLE_1-Pericyte_markers
Genes (14): TBX18, PROM1, ALPL, ABCC1, CD44, DLK1, VIM, CALD1, LEPR, ABCC9, MYH11, RGS5, BMX, THY1
